Source: Rummagene, which extracts columns of genes from supplementary tables. Genes are given as human symbols even where the study used another organism, and not in the table's order.

Genes (5): APC, MUTYH, MSH2, CDH1, BRCA1
Column: 12885_2021_8089_MOESM1_ESM.docx-0-Gene; 12885_2021_Article_8089.nxml--Gene
Caption: Pathogenic variants presence were validated by Sanger sequencing in ABI 3**1**  Additional file 1: Supplementary Table S1 Primers used for validation of pathogenic variants reported in the pan-cancer panel

Genes (7): CHEK2, BRCA1, CDH1, MSH2, MSH6, RB1, APC
Column: 12885_2021_8089_MOESM3_ESM.xlsx-Plan1-Unnamed_1
Caption: pathogenicity (Supplementary Table S2). Only 12 variants were submitted to the prediction (Supplementary Table S**3**)  Additional file 3: Supplementary Table S3 Pathogenicity prediction of the variants of uncertain significance

Genes (13): BRCA1, APC, MSH6, RB1, XPA, CDKN2A, MSH2, PTEN, CHEK2, MUTYH, CDH1, VHL, RET
Column: 12885_2021_8089_MOESM2_ESM.xlsx-Plan1-Unnamed_7
Caption: regions (UTR) and, therefore, it was not possible to predict their pathogenicity (Supplementary Table S**2**)  Additional file 2: Supplementary Table S2 List of variants of uncertain significance (VUS) reported in pan-cancer panel

Paper: PMC8028728
